Paper: PMC13762098
Source: Rummagene, which extracts columns of genes from supplementary tables. Genes are given as human symbols even where the study used another organism, and not in the table's order.

Column: v1.xml-Table_4-Gene
Genes (9): MYH9, ACTN1, VIL1, CCN1, SRF, TMSB4X, CFL1, MRTFA, PFN1

Column: v1.xml-Table_1-Gene
Genes (14): ACTB, ACTN1, MYH9, HPRT1, RPLP0, PFN1, GAPDH, VIL1, CFL1, TMSB4X, B2M, SRF, CCN1, MRTFA
